Paper: PMC13782186
Gene lists read by software from the paper's tables and supplementary files (Rummagene). Names were converted to human gene symbols, whatever the organism studied; row order is not kept.

Column: 428_2025_4108_MOESM1_ESM.pdf-0-Antibodies
Genes (7): CD274, CD8A, HLA-G, MLH1, MSH2, MSH6, PMS2
